Paper: PMC6333994
Gene lists read by software from the paper's tables and supplementary files (Rummagene). Names were converted to human gene symbols, whatever the organism studied; row order is not kept.

Column: crt-2017-500.nxml--Unnamed_0
Caption: assessed the TCGA data to assess any correlation of IP expression and T-cell infiltration (**Table 4**)  Correlations between the gene expression levels among the proteasome, IP, and T-cell markersPSMB5PSMB6PSMB7PSMB8 (LMP7)PSMB9PSMB10CD3DCD3ECD3G
Genes (8): CD3D, CD3E, CD3G, PSMB10, PSMB5, PSMB6, PSMB7, PSMB9
